Paper: PMC6545735
Source: Rummagene, which extracts columns of genes from supplementary tables. Genes are given as human symbols even where the study used another organism, and not in the table's order.

Column: 12864_2019_5794_MOESM6_ESM.xls-List_of_HUB_Genes-HUB_Genes
Caption: pathways being regulated by these genes include ribosome, spliceosome and RNA transport (Additional file **6**)  Functional enrichment and hub genes. (XLS 47 kb)
Genes (10): EIF4G1, RBM8A, RPS11, RPS18, RPS20, RPS25, RPS26, RPS27A, RPS28, RPS9
